Source: Rummagene, which extracts columns of genes from supplementary tables. Genes are given as human symbols even where the study used another organism, and not in the table's order.

Genes (5): UGT2B10, GCK, TRPC4, NFKBIA, PTHLH
Column: animals-15-00608.nxml-Table_1-Pvalue

Paper: PMC11851807
